Gene lists read by software from the paper's tables and supplementary files (Rummagene). Names were converted to human gene symbols, whatever the organism studied; row order is not kept.

Genes (2106): AAAS, AADAT, AARS2, ABCB8, ABCC10, ABCC9, ABCD4, ABCG2, ABHD4, ABL1, ABRAXAS1, ACAD11, ACBD4, ACCS, ACD, ACIN1, ACP6, ACSM1, ACSM3, ACSS3, ACTA2, ACTN4, ACTR5, ACVR1, ADAM33, ADAMTS10, ADAMTS19, ADAMTS3, ADAMTS5, ADAMTSL1, ADAMTSL4, ADAMTSL5, ADCY4, ADD1, ADGRA2, ADGRE5, ADNP, ADPRM, ADRA2C, AEBP2, AFAP1, AFG2A, AGPAT1, AHDC1, AIP, AIRIM, AJUBA, AKAP13, AKAP8, AKNA, AKT3, ALDH16A1, ALDH1A2, ALG12, ALKAL2, ALKBH2, ALKBH3, ALMS1, ALX1, ALX3, AMBRA1, AMMECR1L, AMT, ANAPC4, ANAPC5, ANGPT4, ANGPTL1, ANGPTL2, ANKAR, ANKFY1, ANKHD1, ANKRA2, ANKRD10, ANKRD11, ANKRD16, ANKRD29, ANKRD36, ANKRD49, ANKS3, ANO6, ANTXR2, AOPEP, AP4E1, AP4M1, APBA3, APOBEC3F, ARAP3, ARFGAP1, ARFIP1, ARFRP1, ARGLU1, ARHGAP1, ARHGEF18, ARHGEF25, ARHGEF3, ARID1B, ARID4B, ARL10, ARL13B, ARL15, ARL17B, ARMC5, ARMC9, ARNT, ARPIN, ARSI, ASB7, ASPN, ASXL1, ATAD2B, ATAD3B, ATF6B, ATF7, ATF7IP, ATG2B, ATG5, ATN1, ATP10D, ATP11A, ATP13A1, ATP2B4, ATP8B2, ATP8B4, ATP9B, ATRAID, ATXN1, ATXN2, ATXN2L, ATXN3, AXIN2, B3GLCT, B9D2, BACH2, BAG2, BAMBI, BANF1, BANP, BAZ1B, BAZ2A, BAZ2B, BBIP1, BBS1, BBS7, BBS9, BCHE, BCL2, BCL7C, BCL9, BCL9L, BCLAF1, BCS1L, BET1L, BICRA, BICRAL, BMF, BMP1, BMPR1A, BNC2, BOC, BOD1L1, BPTF, BRAT1, BRD1, BRD10, BRD2, BRD3, BRD4, BRD8, BRD9, BRPF1, BTBD19, BTBD7, BTF3, BTG3, BTN2A1, BTN3A1, BTN3A3, BUD13, C10orf143, C11orf68, C12orf57, C14orf93, C17orf58, C17orf67, C19orf44, C1QTNF5, C1QTNF6, C1orf174, C1orf35, C20orf96, C2orf68, CACHD1, CACNA1C, CACNA1H, CACNB3, CACTIN, CACUL1, CAD, CALHM2, CALHM3, CAMLG, CAPN7, CARF, CASC3, CASP9, CAVIN1, CBX1, CBX7, CC2D2A, CC2D2B, CCDC102A, CCDC122, CCDC127, CCDC14, CCDC142, CCDC149, CCDC159, CCDC171, CCDC174, CCDC50, CCDC57, CCDC6, CCDC66, CCDC71, CCDC8, CCDC9, CCDC97, CCNB1IP1, CCNI, CCNL2, CCNT2, CCR10, CCS, CD44, CD81, CDAN1, CDC16, CDC25B, CDC37, CDC42EP1, CDC42EP3, CDH24, CDH3, CDK13, CDK17, CDK3, CDK4, CDK9, CDKAL1, CDKL1, CDON, CDPF1, CDYL, CENPC, CENPW, CEP112, CEP120, CEP128, CEP131, CEP135, CEP162, CEP164, CEP290, CEP44, CEP68, CEP78, CEP83, CEP89, CEP95, CFAP418, CFAP44, CFAP91, CFDP1, CGGBP1, CGNL1, CHD1L, CHD3, CHD4, CHD6, CHERP, CHRD, CHRDL2, CHST11, CHST12, CHST14, CHTOP, CIC, CIRBP, CIZ1, CLASRP, CLCC1, CLCF1, CLEC11A, CLEC1A, CLEC4F, CLHC1, CLK1, CLK2, CLK3, CLOCK, CLXN, CNKSR3, CNN1, CNN3, CNNM3, CNOT3, CNPY4, CNTLN, CNTROB, COG3, COG5, COG7, COL16A1, COL27A1, COL5A1, COL6A1, COL6A2, COLEC12, COMMD2, COMMD6, COPS7B, COQ7, COQ8B, CORO1B, CORO1C, CPNE1, CPSF1, CPSF6, CPSF7, CPXM1, CREB3L2, CREBBP, CREBRF, CREBZF, CRISPLD2, CRNKL1, CROCC, CRTAP, CRTC2, CRYZ, CSDC2, CSNK1D, CSNK1E, CSNK1G3, CSRP1, CTBP2, CTC1, CTCF, CTDSP1, CTDSP2, CTDSPL2, CTF1, CTNNB1, CTPS1, CTSF, CTSO, CTTN, CTTNBP2, CTU1, CUL7, CUX1, CWC22, CWF19L2, CXCL12, CYP1B1, CYYR1, CZIB, D2HGDH, DAPK3, DAXX, DBN1, DCAF16, DCAF17, DCHS1, DCHS2, DCP1B, DDAH2, DDX10, DDX11, DDX17, DDX23, DDX27, DDX39B, DDX46, DDX47, DDX5, DDX50, DDX55, DDX59, DEK, DELE1, DENND2A, DENND2B, DENND4C, DENND6A, DESI2, DET1, DGCR8, DGKE, DGKH, DHFR2, DHX35, DHX38, DHX9, DIDO1, DIO3, DIS3L2, DLL4, DMTF1, DMWD, DNAAF5, DNAJC10, DNAJC13, DNAJC17, DNAJC8, DNMT3A, DNTTIP1, DONSON, DORIP1, DPF2, DPH7, DPM3, DPP6, DPYSL3, DRD4, DRG2, DROSHA, DSCAML1, DST, DTWD1, DTX3, DUSP11, DUSP12, DUT, DVL2, DVL3, DXO, DYNC2H1, DYNC2LI1, DYRK1A, DZIP1, DZIP1L, E2F4, E2F5, E2F6, E4F1, EBF4, ECSCR, EDC3, EDNRA, EEF1A1, EEF1AKMT3, EEF1D, EEFSEC, EFEMP2, EFHC1, EFS, EGFL7, EHMT1, EHMT2, EIF2B1, EIF2D, EIF3D, EIF3E, EIF3F, EIF3G, EIF3H, EIF3L, EIF3M, EIF4B, ELAVL1, ELF2, ELK3, ELMOD2, ELOF1, ELP2, EMILIN1, EML3, EMP3, EMSY, EMX2, ENDOV, ENKD1, ENPP1, ENPP2, ENTPD1, ENTPD4, EOGT, EP300, EP400, EPC1, EPC2, EPHB4, EPM2AIP1, EPS8, ERCC3, ERF, ESR1, ESS2, ETAA1, EVA1C, EVC, EVC2, EWSR1, EXO5, EXOSC10, EXOSC2, EXOSC8, EXT2, EZH1, FAAP20, FAM110D, FAM117A, FAM133B, FAM167B, FAM193A, FAM193B, FAM20A, FAM219B, FAM227B, FAM53B, FAM76A, FAM76B, FAM86B1, FAM86B2, FAM8A1, FANCL, FAP, FAR1, FAU, FBH1, FBL, FBXL12, FBXL22, FBXL7, FBXO11, FBXO17, FBXO42, FBXO46, FBXW8, FCHO2, FCHSD1, FEM1B, FERMT2, FGD5, FGF7, FGFR2, FHIP2A, FHIP2B, FIGLA, FIGNL1, FILIP1L, FIZ1, FKBP7, FKRP, FLCN, FLNB, FLT3LG, FNBP4, FNDC3A, FNIP1, FOXJ2, FOXJ3, FOXK1, FOXK2, FOXL2, FOXL2NB, FOXO1, FOXO6, FOXP2, FOXP4, FPGS, FREM1, FRG1, FRMD6, FTSJ3, FUBP1, FUBP3, FUS, FXYD6, GABPA, GAK, GAL3ST4, GANAB, GANC, GAS1, GASK1A, GATA2, GATA5, GATA6, GATAD1, GATAD2B, GBP1, GBP2, GCFC2, GCN1, GDF7, GDPD3, GIGYF1, GJC1, GK5, GLB1L2, GLG1, GLI2, GLI3, GLIPR1, GLIPR2, GMEB1, GNA14, GNB5, GNPDA1, GOLGA6L4, GON4L, GOSR1, GPAA1, GPALPP1, GPATCH1, GPATCH2L, GPBP1L1, GPR108, GPR161, GPR20, GRAMD1A, GRAMD2B, GREB1, GSDMD, GSDME, GSTM2, GTF2F1, GTF2H4, GTF2IRD2, GTF2IRD2B, GTF3C5, GUCA1B, GUCY1A2, GULP1, H6PD, HAND2, HARS2, HAUS5, HDAC2, HDAC7, HDAC9, HDGFL2, HEATR6, HECTD2, HELQ, HELZ, HEMK1, HEMK2, HERC5, HERPUD2, HEXD, HGSNAT, HIC1, HIKESHI, HMCN2, HMGB1, HMGN2, HMGN4, HMGXB4, HNMT, HNRNPA0, HNRNPA1, HNRNPA1L2, HNRNPA2B1, HNRNPA3, HNRNPD, HNRNPDL, HNRNPH1, HNRNPH3, HNRNPL, HNRNPLL, HNRNPM, HNRNPR, HNRNPUL1, HOXA10, HOXA11, HOXA2, HOXA3, HOXA5, HOXA6, HOXA9, HOXC4, HOXD10, HOXD11, HOXD3, HOXD4, HOXD8, HOXD9, HP1BP3, HPS3, HSD17B1, HSD17B11, HSD17B14, HSPA12B, HSPG2, HTR2B, HTRA2, HUNK, HUS1, HYI, HYKK, ICE1, ICE2, IFFO1, IFITM3, IFT38, IFT43, IFT46, IFT52, IFT74, IFT81, IGF1R, IGF2, IGFBP3, IGFBP4, IGFBP5, IGHMBP2, IGSF9B, IKBKB, IL11RA, IL15RA, IL17RD, ILF3, ILK, ILKAP, IMPDH2, INAFM1, ING1, ING3, ING4, ING5, INO80B, INO80D, INO80E, INPP5E, INPPL1, INSR, INSRR, INTS1, INTS11, INTS15, INTS3, INTS4, INTS5, INTS8, INTU, INVS, IP6K2, IPO8, IRAK1BP1, IRF2BP1, IRF3, IRS1, ISLR, ISM2, ISOC1, IST1, ISY1, ISYNA1, ITFG2, ITGA11, ITPKB, ITPR1, JAM2, JAZF1, JCAD, JMJD8, JPH2, KANK2, KANSL1, KANSL2, KANSL3, KAT2A, KAT5, KAT6A, KAT6B, KAT7, KAT8, KATNAL1, KATNBL1, KCNAB3, KCNE4, KCNG1, KCNK6, KCNMA1, KCNMB1, KCNN3, KCNQ4, KCTD12, KCTD15, KCTD7, KDM1A, KDM2A, KDR, KHDC4, KHDRBS1, KHNYN, KHSRP, KIAA0753, KIAA1328, KIAA1614, KIAA1755, KIDINS220, KIF7, KIN, KLF7, KLHDC1, KLHL20, KLHL22, KMT2A, KMT2D, KMT2E, KMT5A, KMT5B, KPNA5, KRI1, KRR1, KRTCAP2, KSR1, L3MBTL3, LAG3, LAMA3, LAMB2, LAMTOR3, LAPTM4A, LARGE1, LATS1, LAYN, LBH, LBR, LCA5, LCAT, LCN10, LCN6, LDB1, LDB2, LEFTY2, LEMD2, LEMD3, LENG8, LEPROT, LGALS1, LGI2, LIFR, LIG3, LIMS2, LIN7A, LINGO2, LINS1, LIPI, LIPT1, LMAN2L, LMBR1L, LMF2, LMNA, LONRF2, LOXL3, LPCAT2, LRCH1, LRCH3, LRFN3, LRIG2, LRP12, LRP5, LRP6, LRRC14, LRRC41, LRRFIP1, LRRN4CL, LSM11, LSM14A, LSM2, LTBP3, LTBP4, LTO1, LUC7L, LUC7L2, LUC7L3, LUM, LYSMD4, LZTFL1, LZTR1, LZTS2, MACF1, MACROH2A2, MAF, MAGOH, MAMDC2, MAML1, MAML3, MAMSTR, MAN1A2, MAN2C1, MANBAL, MAP2K7, MAP3K2, MAP3K3, MAP3K4, MAP3K7, MAP4K5, MAPK14, MAPK7, MARVELD1, MASP1, MAST2, MATN1, MATN2, MAU2, MAX, MBOAT1, MBTPS1, MCHR1, MCM3, MCM3AP, MCMBP, MCUB, MDC1, MDK, MDM4, ME3, MED13L, MED15, MED16, MED17, MED21, MED22, MED23, MED24, MED28, MED30, MEIS1, MEIS2, MEIS3, METAP1D, METTL14, METTL16, METTL17, METTL22, METTL24, METTL25B, METTL27, METTL3, METTL4, MEX3A, MFAP2, MFAP5, MGA, MIB1, MICA, MICAL3, MICALL1, MIER2, MIIP, MINAR2, MIPOL1, MITD1, MITF, MKS1, MLLT1, MLLT10, MMP11, MMP14, MMP23B, MMP26, MMS19, MORC3, MOV10, MOXD1, MPDZ, MPHOSPH6, MPHOSPH8, MPRIP, MRC2, MRE11, MRGPRE, MRGPRF, MRI1, MRNIP, MRTFA, MRTFB, MSANTD2, MSH6, MSL1, MSL2, MSRB3, MSTO1, MSX1, MTA1, MTAP, MTF2, MTFMT, MTMR12, MTO1, MTR, MTREX, MTRFR, MTX3, MUS81, MUTYH, MXRA8, MYADM, MYH9, MYLIP, MYLK, MYNN, MYO15B, MYO9A, MYSM1, MZF1, N4BP2, N4BP2L2, NAA16, NAALAD2, NAB2, NAGA, NASP, NBN, NCAM1, NCAPH2, NCBP3, NCOA5, NCOR1, NCOR2, NDN, NDST4, NEDD1, NEK9, NELFA, NEMP1, NEURL1B, NEURL4, NFAT5, NFATC4, NFIX, NFKBIL1, NFRKB, NFYC, NGDN, NGF, NHEJ1, NICN1, NIPBL, NKTR, NLGN2, NME6, NME7, NOL8, NOL9, NOM1, NOP53, NOSTRIN, NPHP3, NPM1, NPR2, NPTN, NR2C2AP, NR2F1, NR2F2, NRBP1, NRDE2, NRF1, NRM, NRP2, NSA2, NSD1, NSMCE4A, NT5E, NTN5, NTRK1, NUDT9, NUMA1, NUMB, NUMBL, NUP107, NUP160, NUP205, NUP43, NUP54, NXF1, NXN, NXNL2, NYNRIN, OGG1, OLFML1, OLFML2A, OLFML3, OPTC, OR51B4, OR52B6, OR5K2, OSBPL10, OSBPL5, OSGEPL1, OSGIN2, OSR2, OTUD3, P2RY1, P4HA2, PABIR1, PABPC4L, PABPN1, PAEP, PALLD, PAMR1, PAPLN, PAPOLA, PARP10, PARP11, PARP16, PARP6, PARVA, PATZ1, PAWR, PAXBP1, PBRM1, PBX1, PBX2, PCBP2, PCED1A, PCF11, PCGF3, PCGF6, PCID2, PCIF1, PCMTD2, PCNP, PCNX3, PCNX4, PDCD6IP, PDCD7, PDE6C, PDGFC, PDGFRB, PDLIM4, PDLIM5, PDLIM7, PDS5B, PDZRN3, PFDN5, PGM2, PGM5, PGR, PHACTR4, PHB2, PHC1, PHETA2, PHF1, PHF12, PHF13, PHF14, PHF19, PHF2, PHF3, PHIP, PHLDB1, PI4KB, PIAS3, PIBF1, PIGC, PIGT, PIK3C2A, PIK3R4, PINLYP, PKD2, PKDCC, PKIG, PKN1, PKN2, PKN3, PLA2G4A, PLCG1, PLEKHA5, PLEKHA8, PLEKHG2, PLEKHG3, PLEKHH2, PLEKHH3, PLSCR3, PLXDC1, PMF1, PML, PMPCB, PNISR, PNKP, PNN, PNPLA7, PNRC2, POC5, PODXL, POFUT2, POGLUT1, POGLUT2, POGLUT3, POGZ, POLD3, POLDIP3, POLG2, POLI, POLR1A, POLR1E, POLR1H, POLR2H, POLR2J2, POLR2M, POMGNT2, POU2AF3, POU2F1, PPIG, PPIL4, PPM1D, PPM1F, PPM1K, PPOX, PPP1R12A, PPP1R12B, PPP1R12C, PPP1R21, PPP4R3A, PPT2, PPWD1, PRDM11, PRDM5, PREB, PRICKLE1, PRICKLE2, PRIMPOL, PRKCSH, PRKD3, PRLHR, PRLR, PRMT1, PROSER3, PROX2, PRP4K, PRPF3, PRPF31, PRPF38A, PRPF39, PRPF40B, PRPF8, PRPH2, PRR12, PRR14, PRR16, PRR3, PRRC2A, PRRC2C, PRRX1, PRTG, PSEN2, PSKH1, PTAR1, PTBP1, PTBP2, PTGER2, PTGER3, PTGES3, PTGFRN, PTGIS, PTK7, PTMS, PTOV1, PTPN23, PTPRU, PUM1, PUSL1, PXN, PXYLP1, PYCR2, PYGO1, QSER1, QTGAL, RAB11FIP2, RAB23, RAB34, RAB3IL1, RABAC1, RABL2A, RABL2B, RACK1, RAD51B, RAD52, RAD54L2, RAI1, RAI14, RALGAPA1, RAMP1, RANBP10, RANBP3, RANGRF, RARS2, RASA2, RASA4, RASA4B, RASSF1, RASSF8, RAVER1, RAX2, RBBP4, RBBP8, RBFOX2, RBL2, RBM12B, RBM14, RBM17, RBM19, RBM22, RBM23, RBM25, RBM27, RBM28, RBM39, RBM42, RBM4B, RBM5, RBM6, RBMS1, RBPJ, RD3, RELA, REM1, RERE, RERG, REV1, REV3L, RFC1, RFC4, RFC5, RFNG, RFX2, RFX3, RFXAP, RGL2, RGS2, RHOJ, RICTOR, RIMKLB, RIN2, RING1, RIOK1, RIPOR1, RIPOR2, RIPOR3, RNASEH2B, RNASEH2C, RNF103, RNF144A, RNF150, RNF169, RNF19A, RNF2, RNF215, RNF216, RNF26, RNF31, RO60, ROR2, RPL10A, RPL11, RPL13, RPL13A, RPL14, RPL15, RPL17, RPL18, RPL19, RPL21, RPL22, RPL23, RPL23A, RPL24, RPL27, RPL27A, RPL3, RPL30, RPL31, RPL32, RPL34, RPL35A, RPL38, RPL4, RPL5, RPL6, RPL7, RPL7A, RPL8, RPP21, RPRD1B, RPRD2, RPRM, RPS10, RPS11, RPS13, RPS15A, RPS16, RPS21, RPS23, RPS24, RPS27, RPS27A, RPS3, RPS3A, RPS5, RPS6, RPS6KB1, RPS8, RPS9, RRP8, RSBN1, RSBN1L, RSL24D1, RSPO1, RSPO3, RSRC2, RTEL1, RTL6, RTTN, RUFY1, RUSF1, RWDD3, RXFP2, RXRB, RYBP, RYK, RYR3, SAAL1, SAFB, SAFB2, SALL1, SAMD11, SAMD3, SAMD5, SAP30L, SARM1, SART1, SART3, SAXO6, SCAF11, SCAF4, SCAF8, SCARA3, SCGB1D4, SCGB2A1, SCMH1, SDAD1, SDR39U1, SEC22C, SEC31A, SECISBP2, SELENOM, SELP, SEMA4C, SENP6, SENP7, SEPTIN9, SERPINF1, SERPING1, SERTAD4, SERTM1, SETBP1, SETD1A, SETD1B, SETD2, SETD4, SETD5, SETDB1, SETMAR, SF1, SF3A1, SF3A2, SF3A3, SF3B1, SF3B2, SF3B4, SFPQ, SFRP4, SFSWAP, SFT2D2, SGCE, SGF29, SH2B1, SH3BP5, SH3PXD2A, SH3PXD2B, SHE, SHISAL1, SHPRH, SIAH2, SIN3A, SIN3B, SINHCAF, SIRT1, SIX5, SLC12A4, SLC24A3, SLC25A17, SLC25A36, SLC29A3, SLC30A5, SLC35A1, SLC35E2B, SLC37A3, SLC39A13, SLC41A3, SLC4A2, SLC5A4, SLC71A1, SLC75A1, SLC7A8, SLC9D1, SLF2, SLITRK3, SLMAP, SMAD1, SMAD4, SMAD5, SMARCAD1, SMARCAL1, SMARCC2, SMARCD1, SMARCE1, SMC3, SMC5, SMCHD1, SMG6, SMO, SMOC2, SMPD4, SMU1, SMYD4, SNAP23, SNAP47, SNAPC2, SNCAIP, SND1, SNRNP200, SNRNP40, SNRNP48, SNRNP70, SNRPA, SNTB2, SNTG2, SNUPN, SNX13, SNX16, SNX21, SNX33, SNX9, SOCS2, SON, SOX12, SOX13, SOX18, SOX4, SP1, SP3, SP5, SPARCL1, SPART, SPEF2, SPEG, SPICE1, SPIN1, SPINDOC, SPNS1, SPON2, SPOUT1, SRC, SRCAP, SREK1, SRF, SRP14, SRRM1, SRRM2, SRRT, SRSF1, SRSF10, SRSF11, SRSF2, SRSF4, SRSF5, SRSF6, SRSF7, SSBP2, SSBP3, SSBP4, SSC5D, SSR1, SSR2, SSRP1, ST13, ST7L, STAG1, STAMBP, STARD9, STAT5B, STAT6, STK3, STK35, STK36, STON1, STRA6, STRIP1, STT3A, STX16, STX18, STX2, STX5, SUFU, SULF2, SUMO4, SUN1, SUPT16H, SUPT20H, SUPT7L, SUSD3, SYDE1, SYNGAP1, SYPL1, SYS1, SZRD1, SZT2, TAB1, TACC1, TACR1, TADA3, TAF1A, TAF1C, TAF2, TAF4, TAF6, TAF6L, TAGLN, TAMM41, TAOK2, TAPT1, TARDBP, TAS2R13, TAS2R19, TAS2R20, TAS2R31, TAS2R5, TASOR, TASOR2, TBC1D1, TBC1D17, TBC1D19, TBC1D20, TBC1D2B, TBCD, TBX19, TCF12, TCF23, TCF7L1, TCF7L2, TCOF1, TCTN2, TCTN3, TDRD3, TEAD2, TEAD3, TEDDM1, TENT4A, TENT4B, TES, TET2, TEX10, TEX15, TFAP4, TGFB1I1, TGIF2, THADA, THAP11, THAP12, THAP3, THAP7, THBS3, THG1L, THOC1, THOC5, THOC6, THPO, THSD7A, THTPA, THUMPD1, THUMPD2, TIA1, TIAL1, TIE1, TIMM10B, TIMP2, TIPE3, TIRAP, TJAP1, TJP1, TLCD5, TLE1, TM9SF1, TMCO4, TMED10, TMEM106B, TMEM109, TMEM123, TMEM131, TMEM138, TMEM158, TMEM161A, TMEM18, TMEM200A, TMEM200B, TMEM214, TMEM218, TMEM231, TMEM234, TMEM248, TMEM252, TMEM255B, TMEM35B, TMEM39A, TMEM39B, TMEM43, TMEM64, TMEM67, TMEM80, TMEM8B, TMEM9, TMEM98, TMPO, TNRC18, TNRC6A, TNS2, TNXB, TOP3B, TP53BP1, TPCN2, TPM4, TPRA1, TPRKB, TRA2A, TRA2B, TRAF3IP2, TRAF5, TRAF6, TRANK1, TRERF1, TRIM27, TRIM28, TRIM32, TRIM33, TRIM39, TRIM4, TRIM45, TRIM47, TRIM5, TRIM65, TRIOBP, TRIP6, TRIT1, TRMT1, TRMT10B, TRMT11, TRMT112, TRMT13, TRMT44, TRMT61A, TRPC1, TRPC4, TRPM7, TRRAP, TSC22D2, TSEN2, TSHZ2, TSHZ3, TSLIG2, TSNARE1, TSPAN18, TSPAN2, TSPAN31, TSPAN4, TSSC4, TSTD2, TTC14, TTC17, TTC21B, TTC28, TTC31, TTC32, TTLL3, TUB, TUBD1, TUBE1, TUBGCP3, TULP1, TULP3, TUSC1, TUT4, TVP23C, TWSG1, TXLNA, TXNDC15, TYW1, TYW3, U2AF2, U2SURP, UBA7, UBALD1, UBAP2L, UBE2I, UBR1, UBXN1, UBXN7, UCKL1, UHRF2, UIMC1, ULK4, UNC119B, UNC45A, UNK, UNKL, URB1, USHBP1, USP1, USP19, USP21, USP25, USP31, USP34, UTP14C, UTP6, VCL, VEZF1, VGLL4, VIRMA, VPS11, VPS13B, VPS13C, VPS16, VPS28, VPS36, VPS51, VPS54, VWA7, WASF2, WBP4, WDCP, WDFY1, WDPCP, WDR1, WDR11, WDR19, WDR25, WDR27, WDR33, WDR35, WDR46, WDR59, WDR6, WDR70, WDR73, WDR75, WDR81, WDR82, WDR90, WEE1, WFS1, WHRN, WIZ, WNT2, WRN, WSB1, WT1, XAB2, XAF1, XPC, XPO1, XRCC1, XRCC3, XRN2, XXYLT1, YAE1, YAP1, YJU2B, YLPM1, YTHDC1, YTHDC2, YTHDF3, ZBED3, ZBED5, ZBED6, ZBED8, ZBTB10, ZBTB12, ZBTB17, ZBTB22, ZBTB25, ZBTB26, ZBTB39, ZBTB4, ZBTB40, ZBTB45, ZBTB48, ZBTB8A, ZC2HC1A, ZC3H10, ZC3H11A, ZC3H18, ZC3H4, ZC3HAV1L, ZCCHC4, ZCCHC8, ZCCHC9, ZDHHC1, ZDHHC14, ZDHHC17, ZDHHC6, ZDHHC7, ZEB1, ZFAND1, ZFP2, ZFP28, ZFP36L1, ZFP37, ZFP62, ZFP82, ZFP90, ZFPL1, ZFPM2, ZFTA, ZFYVE21, ZFYVE26, ZKSCAN2, ZKSCAN3, ZKSCAN7, ZKSCAN8, ZMIZ1, ZMPSTE24, ZMYM1, ZNF10, ZNF12, ZNF135, ZNF136, ZNF14, ZNF140, ZNF143, ZNF16, ZNF160, ZNF169, ZNF17, ZNF174, ZNF175, ZNF177, ZNF180, ZNF181, ZNF202, ZNF205, ZNF207, ZNF208, ZNF212, ZNF214, ZNF225, ZNF227, ZNF236, ZNF239, ZNF248, ZNF250, ZNF251, ZNF260, ZNF263, ZNF264, ZNF266, ZNF280D, ZNF282, ZNF286A, ZNF3, ZNF300, ZNF317, ZNF319, ZNF32, ZNF320, ZNF322, ZNF333, ZNF335, ZNF34, ZNF343, ZNF345, ZNF346, ZNF347, ZNF354B, ZNF354C, ZNF362, ZNF366, ZNF37A, ZNF384, ZNF397, ZNF407, ZNF414, ZNF423, ZNF425, ZNF445, ZNF446, ZNF45, ZNF454, ZNF471, ZNF48, ZNF483, ZNF491, ZNF496, ZNF500, ZNF501, ZNF502, ZNF503, ZNF507, ZNF510, ZNF511, ZNF512, ZNF514, ZNF516, ZNF517, ZNF519, ZNF526, ZNF527, ZNF532, ZNF555, ZNF558, ZNF559, ZNF561, ZNF564, ZNF567, ZNF568, ZNF572, ZNF577, ZNF580, ZNF582, ZNF585B, ZNF592, ZNF593, ZNF594, ZNF599, ZNF607, ZNF609, ZNF615, ZNF616, ZNF618, ZNF623, ZNF626, ZNF627, ZNF639, ZNF641, ZNF644, ZNF660, ZNF662, ZNF665, ZNF677, ZNF678, ZNF691, ZNF692, ZNF696, ZNF699, ZNF70, ZNF704, ZNF71, ZNF718, ZNF732, ZNF74, ZNF740, ZNF747, ZNF764, ZNF771, ZNF777, ZNF780A, ZNF780B, ZNF782, ZNF783, ZNF784, ZNF785, ZNF799, ZNF827, ZNF83, ZNF830, ZNF835, ZNF837, ZNF84, ZNF841, ZNF845, ZNF846, ZNF850, ZNF852, ZNF865, ZNF879, ZNF891, ZNF93, ZRANB2, ZSCAN12, ZSCAN18, ZSCAN2, ZSCAN21, ZSCAN23, ZSCAN25, ZSCAN29, ZSCAN31, ZSCAN9, ZSWIM7, ZYX, ZZZ3
Column: 41467_2020_20087_MOESM11_ESM.xlsx-Supplementary_Data_8B-FinucaneSEG_Uterus
Caption: S-LDSC. We determined that the non-coding annotations retained the bulk of the overall signals (**8**)  Supplementary Dataset 8

Paper: PMC7721881 (part 39 of 81)
